Source: Rummagene, which extracts columns of genes from supplementary tables. Genes are given as human symbols even where the study used another organism, and not in the table's order.

Genes (9): ACTB CD36 EVA1A LYPLA1 PPARG SLC27A2 SLC27A5 ZDHHC4 ZDHHC5
Column: research.1001.f1.docx-3-Gene_names

Paper: PMC12645495
